Paper: PMC5266585
Gene lists read by software from the paper's tables and supplementary files (Rummagene). Names were converted to human gene symbols, whatever the organism studied; row order is not kept.

Column: v1.xml-Table_1-Serpin
Genes (35): AGT SERPINA1 SERPINA10 SERPINA11 SERPINA12 SERPINA2 SERPINA3 SERPINA4 SERPINA5 SERPINA7 SERPINA9 SERPINB1 SERPINB10 SERPINB11 SERPINB12 SERPINB13 SERPINB2 SERPINB3 SERPINB4 SERPINB5 SERPINB6 SERPINB7 SERPINB8 SERPINB9 SERPINC1 SERPIND1 SERPINE1 SERPINE2 SERPINE3 SERPINF1 SERPINF2 SERPING1 SERPINH1 SERPINI1 SERPINI2
